Paper: PMC11626932
Source: Rummagene, which extracts columns of genes from supplementary tables. Genes are given as human symbols even where the study used another organism, and not in the table's order.

Column: thnov14p7424.nxml-Table_1-Target
Genes (7): CD274, ROR1, CD276, EGFR, ERBB2, MSLN, MUC1
